Paper: PMC11465744
Gene lists read by software from the paper's tables and supplementary files (Rummagene). Names were converted to human gene symbols, whatever the organism studied; row order is not kept.

Column: mmc1.pdf-0-Gene_Symbol
Genes (37): ACOT7 AP1G1 ARGFX ARPC3 ATP5PD CDC7 CDIPT CLIC1 CUTA CYB5B DNM1L DPM1 EED EIF5B ERC2 FAM171A2 HNRNPDL IDH1 KPNA5 MACROH2A1 MGST3 MPDU1 MTX2 NARS1 NDUFS8 PHGDH PLIN3 PRPF40A PSMA7 PSMD11 SF3B1 SIPA1L3 SMARCA5 TIMM44 TPD52L2 XPOT ZMPSTE24

Column: mmc1.pdf-1-GLRX3
Genes (40): AHSA1 AHSG ALDOC ANXA5 APOA1 C9 CLTA CNP CP CTSB CTSD CYB5R3 DBI EIF2S1 ERLIN2 ESD F2 FN1 GSTP1 GSTT2B HBD HMGB1 HPRT1 KRT6B OAT PGK1 PNP POTEJ PRPF6 PRPS2 PSAP PTMA RO60 RSL1D1 S100A6 SLC3A2 SOD1 SSB STAU1 TOMM40

Column: mmc1.pdf-2-HARS1
Genes (41): ATP2A2 BLVRB BTF3 CD44 COX4I1 CTPS1 DNAJB1 EIF2AK2 ERP29 ETFA GART GSPT1 HMGA1 HMGB2 KRT13 KRT4 MSN NME1 PAICS PDIA4 PFKL PGAM1 PRKCSH PRPS1L1 PSMA1 PSMA2 PSMA3 PSMA4 PSMA5 PSMB4 PSMB6 RCC1 RNH1 SAT1 SON STMN1 TGM2 TPR TPT1 UQCRC2 VCL

Column: mmc1.pdf-3-PRDX5
Genes (41): AARS1 ACTN2 ALDH1A3 ALDH9A1 ARL1 ARL2 ATP6V1A CASP14 CBS ECHS1 EIF1AX EIF4A3 GNPDA1 GSS HNRNPH3 LIPA MCM2 MDH1 MSH2 NAMPT NASP NES NSF PEBP1 PFN2 PI4KA PPP2R1A PRDX3 PSMB3 PSMC4 PSMD8 RPL5 SRP14 SSR1 STAT3 STIP1 TAGLN2 TMPO USP5 VDAC2 YWHAB

Column: mmc1.pdf-4-TMED10
Genes (41): ACTR2 ACTR3 ADAR AK2 ARF6 ARPC4 ATP5ME BCAP31 CCT8 CDC42 COPB1 DNM2 EIF3E EMD GDI2 HDGF HINT1 HNRNPF HSPE1 MARS1 NAP1L1 PGD POLR2H PSMC1 PSMC5 PSMC6 RAB10 RAB11A RAB5C RAC3 SEC61A1 SERPINB8 SERPINH1 SNRPD2 SNRPG SUB1 TMSB4X UBE2N VASP YARS1 YWHAG

Column: mmc1.pdf-5-PPP2CB
Genes (41): ACACA ACTC1 AIMP2 AP2B1 ARF5 C1QBP CAP1 CAV1 CCT2 CYCS DDX39B EIF4G1 FKBP4 G3BP1 GLO1 GSTO1 GTF2I HDLBP HNRNPA0 MFGE8 MT1X NACA NFATC2 PAFAH1B2 PFKP PSMD2 PSME1 RPL36A RPS21 SET SF3B2 SKP1 SRSF1 SRSF3 SRSF6 SSBP1 SUMO1 TARDBP TRAP1 TUBA1B VLDLR

Column: mmc1.pdf-6-COTL1
Genes (40): ACBD5 AMOT ATAD3C CCDC92 CNN3 CSPP1 CTTN DDB1 ELAVL1 ELOC GANAB H2BC21 H3-7 HNRNPD HSD17B12 INF2 ITIH4 KARS1 MAPK6 MAPRE1 MRPL14 NDUFA9 NEDD8 ODF2 PCBP1 PCBP2 PPA1 PSMD5 PTGES3 SF3B3 SLC1A5 SOWAHC TIMM50 TRIM25 TTLL12 TUBB8 TXNRD1 UAP1 VWA1 XK

Column: mmc1.pdf-7-CTR9
Genes (40): ANP32B ARPC1A CAND1 CCDC137 CD109 CEMP1 CEP112 CORO2A DHX29 EEF1AKMT1 EHBP1L1 FKBP10 GCN1 HSPH1 IPO4 IPO9 KHSRP KRT73 LPCAT1 LRGUK MAIP1 MICALL2 MISP NLRC3 NUDCD2 NUP93 PATJ PHLDB1 PHLDB2 POTEA RBM12B RHOT2 RPL3L SEPTIN14 SERBP1 SND1 SREK1IP1 TOP1MT TRAPPC6B TXNDC5

Column: mmc1.pdf-8-VPS35
Genes (40): ACAT2 APMAP ASB7 ATAD3A BRD9 CACYBP CNN2 DHCR7 DOCK9 DSN1 ERP44 FARSB FUCA2 GFM1 GRHPR GRPEL1 HNRNPAB HNRNPUL1 HSPBP1 LARS1 LRRCC1 LUC7L PABPC3 PARK7 PDF PRMT1 PSMD1 SDF4 SH3GLB2 SLIRP SOHLH2 SRSF8 TFB2M TLR7 TOMM22 TRIOBP TXNDC17 UGGT1 XPO5 ZNF251

Column: mmc1.pdf-9-DNAJB11
Genes (41): AHNAK ALDH1A1 ALDH7A1 ANXA1 ATP1A1 ATP5F1B C3 CANX CCT4 CFL2 CLIC4 COPG1 ENO1 ENTPD2 EPRS1 FARSA GRID1 IGF2BP2 KPNB1 KRT77 MDH2 NOP16 OSTC P4HB PLXNB3 PSAT1 PSMD13 PSME2 RPL23A RPS27 RPSA S100A11 SEPTIN9 SPTAN1 STOML2 SUGT1 TBX20 TIMM10B TLN1 VCP XK

Column: mmc1.pdf-10-HSPD1
Genes (41): ACTN4 ANXA6 ARPC2 ATP5PB CALR CCT5 CCT7 CS DDOST EZR GMPS GOT2 GPI GPRC5A H2BC18 HNRNPA2B1 HSPA4 KHDRBS1 LGALS3 MAP2K2 MIF MYBBP1A MYOF PARP1 PPIB PRDX6 PSMA6 RAI14 RARS1 RBMX RPLP2 RPN2 SDHA SVIL TMOD2 TPI1 TUBB TXN XPO1 YWHAQ YWHAZ

Column: mmc1.pdf-11-PTBP1
Genes (17): A2M ACAT1 ACLY CCT3 CFL1 DNAJA2 GNG12 HNRNPL LDHA MELTF MTCH2 MYO1B PDIA6 PRNP SLC25A5 SNRPD1 VDAC1

Column: mmc1.pdf-14-Primary_antibodies
Genes (8): ALDH1A1 CREB1 DGAT1 GAPDH GPX4 GTF2I SIK1 ZNF384
